Paper: PMC10227112
Gene lists read by software from the paper's tables and supplementary files (Rummagene). Names were converted to human gene symbols, whatever the organism studied; row order is not kept.

Column: 438_2023_2020_MOESM4_ESM.xlsx-priv_prot_changing_variants_het-Unnamed_7; 438_2023_2020_MOESM4_ESM.xlsx-priv_prot_changing_variants_het-Unnamed_8
Caption: Supplementary file4 (XLSX 9824 KB)
Genes (103): NCAN CPAMD8 IRF2 SMYD4 GOLGA3 NDEL1 CCDC112 MTHFR LMO7 KCTD8 ACSF2 GRIP2 CPLANE1 CFAP65 TRIM17 SYNE1 CHAMP1 IL17REL UBR2 MMP17 DUS2 ANGPTL3 SH2B2 SOHLH2 BCAT2 UBAC1 ASCL5 ABCA10 APLP2 ZC2HC1A TTLL8 DGKH HDAC10 DDX51 SELENOO ANKLE2 SPEN NOC4L NEIL3 NOC2L EXOC3L1 FAM186A MYCBPAP EP400 ADGRB3 PPP1R37 SLC5A8 DNAJC6 FBRSL1 BRD1 B4GALNT1 NWD1 ACR MOV10L1 SUGP2 LSMEM2 CCDC91 CHFR BIN2 SARDH CEL PLA2G6 HSPB9 DPH7 GLIS3 ZFHX4 WIF1 NAA80 WDR81 RBM6 KLHDC7B ARSG ZNF239 SPART PLA2G15 SIRT2 LRBA RO60 ERICH5 CCDC182 KCTD15 ABCA2 TRPM7 GLTPD2 ALPK2 TBX6 MST1R SEC16A CYP27B1 MEF2D RAF1 TSC1 UTRN CNTROB TACC3 PAXX AHDC1 TUBGCP6 CD274 TMED6 LRP11 FBXO43 CD207

Column: 438_2023_2020_MOESM4_ESM.xlsx-priv_prot_changing_variants_hom-Unnamed_7; 438_2023_2020_MOESM4_ESM.xlsx-priv_prot_changing_variants_hom-Unnamed_8
Caption: Supplementary file4 (XLSX 9824 KB)
Genes (8): SOAT1 BBS4 CCDC181 FH TNN SYNJ1 TTN TRIM38
